Paper: PMC11428469
Source: Rummagene, which extracts columns of genes from supplementary tables. Genes are given as human symbols even where the study used another organism, and not in the table's order.

Column: biomedicines-12-01961.nxml-Table_1-Circadian_Genes
Genes (10): BMAL1, CLOCK, CRY1, CRY2, CSNK1E, NOCT, NPAS2, PER1, PER2, PER3
